Paper: PMC10877445
Source: Rummagene, which extracts columns of genes from supplementary tables. Genes are given as human symbols even where the study used another organism, and not in the table's order.

Column: mmc1.docx-1-Gene
Genes (8): HK2, IL10, IL6, LDHA, PDK1, PDP1, PFKM, PKM
